Source: Rummagene, which extracts columns of genes from supplementary tables. Genes are given as human symbols even where the study used another organism, and not in the table's order.

Genes (5): C5 C3 C2 C4A C6
Column: srep12856-s1.pdf-6-Unnamed_0
Caption: Supplementary Information

Genes (5): PRB3 BAG6 C6orf47 CLIC1 GPANK1
Column: srep12856-s1.pdf-10-Unnamed_0
Caption: Supplementary Information

Paper: PMC4523872
